Paper: PMC7226182
Gene lists read by software from the paper's tables and supplementary files (Rummagene). Names were converted to human gene symbols, whatever the organism studied; row order is not kept.

Column: CAS-111-1652-s001.doc-0-Gene
Caption: (Biotium) in a StepOne Plus Real‐Time PCR system (Applied Biosystems) with specific primers (Table **S1**)  Fig S1‐S5,Table S1  Click here for additional data file
Genes (13): CENPF, NEK2, CCNB2, BUB1, TYMS, CDK1, ASPM, GAPDH, CENPA, RRM2, DTL, AURKA, MAD2L1
